Gene lists read by software from the paper's tables and supplementary files (Rummagene). Names were converted to human gene symbols, whatever the organism studied; row order is not kept.

Genes (6): SLC26A3, CFTR, GAPDH, ANO1, ANO6, SLC9A3
Column: main.nxml-Table_1-Gene

Paper: PMC11404158
